Paper: PMC7457051
Source: Rummagene, which extracts columns of genes from supplementary tables. Genes are given as human symbols even where the study used another organism, and not in the table's order.

Column: Table_1.docx-0-Gene
Caption: R2 < 0.001, 67 SNPs. The SNPs used for MR analysis were described in **Supplementary Table 1**  Click here for additional data file
Genes (39): ACTL8, ADGRB3, ANO2, APOBEC1, ARID1B, ASNS, ATP2A1, CACNG3, CADM2, CHRNA2, COL5A3, CSMD1, CYTH3, GOLGA1, GRM7, GUCY1A1, HAUS8, HIP1, KLHL21, LDB2, MSRA, NCAM1, NFIA, PCDH7, PDE1C, RAB23, RASEF, REV3L, RGS12, RMC1, SACK1F, SEC22C, SLC22A12, SLC8A2, SMG6, SOX5, TDRD9, THSD7B, ZNF704
